Paper: PMC5081186
Gene lists read by software from the paper's tables and supplementary files (Rummagene). Names were converted to human gene symbols, whatever the organism studied; row order is not kept.

Column: ppat.1005984.s006.docx-0-Analyte
Caption: above the levels in infected mice in the colonic mucosa during C. rodentium infection (**S1 Table**)  Cytokine and chemokine concentrations in colonic tissues.(DOCX)  Click here for additional data file
Genes (17): IL5 CXCL10 IL15 IL10 CCL3 IL9 CCL2 IL7 IL6 CCL5 CCL4 CXCL1 IL17A CXCL2 IL2 IL13 IL4
